Paper: PMC10311752
Source: Rummagene, which extracts columns of genes from supplementary tables. Genes are given as human symbols even where the study used another organism, and not in the table's order.

Column: 12943_2023_Article_1810.pdf-1-m6A_Regulator
Genes (19): ALKBH3 ALKBH5 FTO HNRNPA2B1 HNRNPC METTL14 METTL16 METTL3 METTL4 METTL5 RBM15 RBM15B RBMX WTAP YTHDC1 YTHDF1 YTHDF2 ZC3H13 ZCCHC4

Column: 12943_2023_Article_1810.pdf-2-m6A
Genes (8): ALKBH5 FTO HNRNPA2B1 IGF2BP1 IGF2BP3 METTL14 METTL3 VIRMA
